Paper: PMC9271292
Source: Rummagene, which extracts columns of genes from supplementary tables. Genes are given as human symbols even where the study used another organism, and not in the table's order.

Column: aging-14-204124-s015.xlsx-SheetName-symbol; aging-14-204124-s018.xlsx-SheetName-symbol; aging-14-204124-s007.xls-AGP_014105_22_supp_original_dat-gene; aging-14-204124-s012.xlsx-SheetName-symbol; aging-14-204124-s005.xlsx-SheetName-symbol; and 11 more
Genes (8): TLR3, FASLG, RIPK1, RIPK3, FAS, FADD, MLKL, TNF
